Source: Rummagene, which extracts columns of genes from supplementary tables. Genes are given as human symbols even where the study used another organism, and not in the table's order.

Genes (86): ACTA2, APOBEC3A, APOC1, APOD, AREG, C1QA, C1QB, C1QC, CCL17, CCL2, CCL20, CCL22, CD300E, CD36, CD74, CENPF, CFD, COL1A1, COL1A2, CTSD, CTSL, CXCL10, CXCL11, CXCL8, DCN, DSTN, EREG, F13A1, FABP4, FABP5, FBLN1, FCGBP, FCN1, FN1, G0S2, GBP1, H2AZ1, H4C3, HLA-DPA1, HLA-DPB1, HLA-DQA1, HLA-DQA2, HLA-DQB1, HLA-DRA, HLA-DRB1, HLA-DRB5, HMGN2, IFIT1, IFIT2, IFIT3, IFITM2, IGFBP5, IGFBP6, IL1B, IL1R2, ISG15, LYVE1, LYZ, MCEMP1, MGP, MKI67, MRC1, MX1, MYH11, PLA2G2A, PLTP, PMP22, RETN, RGS1, RNASE1, S100A12, S100A8, S100A9, SELENOP, SLC40A1, SPP1, SRGN, STMN1, TAGLN, THBS1, TIMP1, TNFSF10, TOP2A, TPM2, TTN, VCAN
Column: aging-15-205126-s010.xlsx-TableS10-Unnamed_6
Caption: displayed in bubble diagram and exhibited their specificity for each cell (Figure 5B and **Supplementary Table 10**)

Genes (946): ABCA10, ABCA3, ABCA6, ABCA8, ABCA9, ABCD2, ABCG2, ABI3BP, ABLIM1, ACACB, ACE, ACE2, ACKR1, ACKR3, ACKR4, ACOT11, ACSL5, ACTA2, ACTC1, ACTG2, ACTN2, ACTN4, ACVR1C, ACVRL1, ADAM22, ADAM33, ADAMTS17, ADAMTS18, ADCY1, ADCY4, ADCYAP1R1, ADD2, ADGRA2, ADGRD1, ADGRF5, ADGRG6, ADGRL3, ADGRL4, ADHFE1, ADIPOQ, ADRA2A, ADRB2, AFAP1L1, AFAP1L2, AFF3, AGTR1, AGTR2, AJUBA, AK5, AKAP5, AKR1E2, ALDH1A1, ALDH1A2, ALDH1A3, ALDH1B1, ALDH5A1, ALPL, AMIGO2, AMOTL2, AMT, AMY2B, ANGPT1, ANGPTL5, ANGPTL7, ANKRD29, ANKRD6, ANO5, ANXA3, APLNR, APOB, APOD, AQP7, ARHGAP20, ARHGAP28, ARHGEF15, ARHGEF4, ARL15, ARL4A, ARL4D, ARMH4, ARVCF, ASAP3, ASB2, ASPA, ASPN, ASPNAT, ATP12A, ATP1B2, ATP6V0E2, ATP6V1C2, ATP8A1, AVPR1A, AZGP1, B3GALNT1, B3GALT2, B3GALT4, BACH2, BCAM, BCAP29, BCHE, BCL6B, BDNF, BFSP1, BMP3, BMP6, BMP7, BRINP3, BST1, BTC, C10orf71, C12orf75, C14orf132, C16orf89, C1QL3, C1QTNF2, C1QTNF3, C1QTNF7, C1QTNF9, C3, C3orf70, C6, C6orf141, C7, CA4, CA5B, CABLES1, CACNA2D3, CALCRL, CALHM5, CAMK2A, CAMK2G, CAND2, CAP2, CAPN6, CARD10, CARNS1, CASP10, CASQ1, CASQ2, CASZ1, CAV2, CAVIN2, CAVIN3, CBFA2T3, CBLN1, CCDC141, CCDC159, CCDC170, CCDC178, CCDC180, CCDC190, CCDC42, CCDC85A, CCDC88C, CCL21, CCL3, CCNJL, CCSER1, CD207, CD248, CD300LG, CD34, CD55, CD69, CD96, CDC50B, CDH2, CDH23, CDH5, CDH8, CDKN1C, CES1, CFD, CFI, CH25H, CHODL, CHRDL1, CHST10, CIART, CIDEA, CIDEC, CIITA, CILP, CKB, CLDN5, CLEC10A, CLEC14A, CLEC1A, CLEC3A, CLEC3B, CLIC2, CLIC5, CLSTN2, CMKLR2, CNN1, CNTFR, CNTN1, CNTN3, CNTN4, CNTNAP3, COBL, COCH, COL12A1, COL15A1, COL21A1, COL25A1, COL28A1, COL6A6, COL9A2, COLGALT2, COLQ, CORO6, CPED1, CPNE4, CPXM1, CPZ, CRABP1, CRACR2B, CREB5, CRIM1, CRIP1, CRIP2, CRISPLD1, CSRNP3, CSRP1, CTHRC1, CTNNA3, CTNND2, CTSH, CTSK, CTTNBP2, CX3CR1, CXCL11, CXCL14, CXCL9, CXXC4, CYGB, CYP4B1, CYS1, CYSLTR1, CYTL1, CYYR1, DAB1, DACH1, DACT1, DBP, DCLK1, DCLK2, DCN, DDAH2, DENND1B, DENND2A, DES, DGCR6, DGKG, DGKI, DHRS9, DHX35, DIAPH3, DIPK1B, DIPK2B, DKK2, DLL4, DMPK, DNAH14, DNAJB4, DNASE1L3, DNER, DNM1, DNMT3B, DOC2B, DPP4, DPT, DPY19L2, DRP2, DSCAML1, DSG2, DSP, DSTN, DTX1, DUOX1, DUSP28, DUSP4, DYSF, EBF2, EBF3, ECEL1, ECM2, ECRG4, ECSCR, EDN1, EDNRB, EFCC1, EFHD1, EGFL7, EGFL8, EGR2, EHD3, ELOVL7, EMCN, EMID1, EMILIN3, EMP1, ENPEP, ENTPD1, ENTPD3, EPB41L4B, EPHA3, EPHA5, EPHA7, EPHB3, EPHB4, ERBB3, ESR1, EXOC3L2, F10, F8, FABP3, FABP4, FAM107A, FAM110D, FAM117A, FAM124B, FAM133A, FAM13C, FAM162B, FAXC, FBLN1, FBLN2, FBN2, FBXL22, FCRL6, FGD5, FGF10, FGF12, FGF9, FGFR2, FGL2, FHL1, FILIP1, FILIP1L, FLRT2, FLRT3, FLT1, FLT4, FNDC1, FNDC5, FOS, FRAS1, FREM1, FRMD5, FRMD7, FRZB, FSCN1, FST, FSTL1, FUT1, FXYD6, FZD7, FZD8, GABRB1, GADL1, GALM, GALNT16, GAREM1, GAS6, GATM, GBP4, GDF10, GEM, GET1, GFRA1, GIMAP1, GIMAP4, GIMAP5, GIMAP6, GIMAP7, GIMAP8, GIPC3, GNB4, GPC3, GPD1, GPD1L, GPIHBP1, GPLD1, GPM6A, GPR153, GPRC5B, GREM2, GRIA1, GRIA2, GRIK3, GRIN2A, GRIP1, GRIP2, GSG1L, GUCY1A2, GYG2, HACD1, HAND2, HAS1, HBB, HBEGF, HCFC1R1, HEG1, HEMK2, HEY1, HHEX, HLA-DMB, HLA-DOA, HLA-DQA2, HLF, HMCN1, HMCN2, HOXB3, HOXD8, HSPA12A, HSPA12B, HTRA3, HYAL1, HYAL2, ICA1, ICAM2, ID4, IFI27, IFI44L, IGF1, IGF2, IGFBP6, IGFBPL1, IGSF3, IL12RB2, IL16, IL17RD, IL31RA, IMPG2, IQCN, IRAG2, IRF4, ISL1, ISLR, ITGA6, ITGB4, ITGB8, ITIH5, ITLN1, ITM2A, JAG2, JAML, JCHAIN, JUN, KANK3, KANK4, KAZALD1, KCNA4, KCNA6, KCNAB1, KCNB1, KCND2, KCNH2, KCNIP2, KCNJ12, KCNJ3, KCNK5, KCNMA1, KCNMB2, KCNMB4, KCNN3, KDR, KIF26A, KL, KLF2, KLF4, KLHL14, KLHL23, KLHL3, KLHL30, KLHL4, KRT222, L1CAM, LBH, LCAT, LCN10, LDB2, LDB3, LDOC1, LEFTY2, LGI1, LGI2, LGI4, LGR5, LHFPL6, LHX6, LIMS2, LINGO1, LIPE, LMO3, LOC100996598, LONRF2, LPAR4, LPL, LRATD2, LRRC17, LRRC2, LRRN1, LRRN2, LRRN4CL, LSAMP, LTBP1, MAB21L1, MACF1, MAMDC2, MAP2K6, MASP1, MATN2, MB21D2, MCAM, MCTP1, MDFI, MDGA2, MDH1B, MEGF10, MEGF6, MEOX1, MEOX2, MFAP5, MGARP, MGAT3, MGAT4C, MGLL, MIXL1, MKX, MMP16, MMP28, MMRN1, MN1, MPC1, MPL, MPP7, MPPED2, MPZ, MPZL2, MRAP2, MRGPRF, MT-CO1, MT-CO3, MT-CYB, MT-ND1, MTTP, MTUS2, MXRA5, MYBL1, MYCT1, MYH10, MYO3A, MYO5B, MYO5C, MYOC, MYOCD, MYOM1, MYRIP, NAA38, NAALAD2, NAP1L3, NCAM1, NCKAP5, NCOR2, NDRG4, NEBL, NEGR1, NELL2, NEXN, NFATC2, NGEF, NKD1, NLGN3, NMNAT2, NOS3, NOSTRIN, NOTCH4, NOVA2, NPR1, NPR3, NPY1R, NPY5R, NR1D2, NR2F1, NR4A1, NR4A2, NR5A2, NRARP, NRBP2, NRIP2, NRK, NRN1, NRXN1, NSG1, NT5DC3, NTRK2, NUAK1, NXN, OAF, OAS1, OGN, OLFM1, OLFML1, OLFML2A, OLFML3, OMD, OPCML, OR51E1, OSBPL3, OSR1, OSR2, OTUD1, OVCH2, OXCT1, P2RY13, P2RY14, PAK3, PAK5, PALM, PALMD, PAMR1, PARD6G, PCDH1, PCDH12, PCDH15, PCDH17, PCDH19, PCDH20, PCDH7, PCLO, PCP4L1, PCYT2, PDE10A, PDGFB, PDLIM7, PECAM1, PER3, PEX5L, PGM5, PGR, PHGDH, PI16, PIEZO2, PKD2, PKDCC, PKHD1L1, PLA2G2A, PLAAT5, PLCB1, PLCB4, PLCG2, PLD5, PLEKHA6, PLEKHG1, PLIN1, PLIN4, PLN, PLP1, PLPPR4, PLVAP, PLXDC1, PM20D1, PMP2, PNMA8A, PNMA8B, PNPLA7, PODN, PODXL, PODXL2, POF1B, POMZP3, PON3, POU3F2, PPARG, PPM1H, PPP1R14A, PPP1R16B, PPP1R1A, PPP1R1B, PPP1R9A, PPP2R2B, PRICKLE1, PRIMA1, PRKAR2B, PRKCH, PRKG2, PRND, PROM1, PRRG3, PRRT2, PRSS12, PRSS35, PTGDS, PTGER4, PTGFR, PTPN5, PTPRB, PTPRQ, PXDC1, PXMP2, PYHIN1, RAB23, RAB3C, RAB7B, RAB9B, RAD54B, RAET1E, RALGPS1, RAMP1, RAMP2, RAMP3, RAPGEF5, RARB, RARRES2, RASD1, RASGRF1, RASGRP2, RASIP1, RASL11B, RASSF10, RASSF3, RASSF9, RBM24, RBM38, RBP5, RBP7, RBPMS2, RCAN2, RCAN3, REEP1, RELN, REM1, RERGL, RETREG1, RGCC, RGS11, RGS6, RGS7BP, RHOBTB1, RIMBP2, RIMS4, RNF141, RNF144A, RNF157, ROBO4, ROR2, RORB, RPRML, RSPO1, RSPO2, RSPO3, RTL3, RTL9, RUNDC3B, RXRG, RYR2, RYR3, S100B, SAMD4A, SAMD5, SBSPON, SCARA5, SCARF1, SCARF2, SCD, SCG2, SCN2B, SCN3A, SCN4B, SCN7A, SCN9A, SCNN1B, SEC16B, SELENOP, SELL, SELP, SEMA3A, SEMA3B, SEMA3C, SEMA3D, SEMA3G, SEMA5B, SEMA6A, SERPINF1, SERPINI1, SERTAD4, SFRP1, SFRP4, SFRP5, SGCG, SH2D3C, SH3BGRL2, SH3GL3, SHANK3, SHC4, SHE, SHROOM3, SIX1, SLC10A4, SLC1A7, SLC24A4, SLC26A2, SLC26A4, SLC26A5, SLC2A4, SLC38A11, SLC4A3, SLC52A3, SLC5A4, SLC60A1, SLC8A1, SLCO2A1, SLCO4C1, SLFN12L, SLIT2, SLIT3, SLITRK1, SLITRK5, SLITRK6, SMPD3, SMPX, SORBS2, SORCS1, SORL1, SOST, SOX10, SOX17, SOX18, SOX6, SOX7, SPHKAP, SPON1, SPTBN1, SRGAP3, SRPK3, SSC5D, SSUH2, ST6GAL2, ST6GALNAC1, ST6GALNAC2, ST6GALNAC5, ST8SIA6, STAB2, STON2, STOX2, STUM, SUCNR1, SULT1C2, SULT1C4, SV2B, SVEP1, SYNC, SYT15, SYT17, TACC2, TAGAP, TAMALIN, TBC1D4, TCEANC, TCF15, TCIM, TEK, TENM1, TENT5B, TF, TGFB2, THBS4, THRB, THSD1, THSD7A, THSD7B, THY1, TIE1, TIMP3, TINAGL1, TLL1, TM4SF18, TMCC3, TMEM100, TMEM119, TMEM150C, TMEM175, TMEM176A, TMEM255A, TMEM273, TMEM47, TMEM88, TMOD2, TNFRSF19, TNFSF10, TNNT2, TNXB, TPH1, TPM1, TPO, TPPP3, TRARG1, TRIL, TRIM29, TRIM36, TRIM45, TRPC6, TRPM3, TRPM6, TSHZ2, TSPAN11, TSPAN12, TSPAN13, TSPAN18, TSPAN2, TSPAN33, TSPAN8, TTLL11, TTN, TUSC3, UBD, UBE2QL1, UCHL1, UNC79, USHBP1, VANGL2, VAT1L, VGLL3, VIT, VWA1, VWF, WDR17, WFS1, WIPF3, WNK2, WNT11, WNT5A, WSCD2, WTIP, XAF1, XG, XK, ZBTB46, ZNF366, ZNF385B, ZNF521, ZNF547, ZSCAN31
Column: aging-15-205126-s003.xlsx-TableS3-Supplementary_Table_3_Results_of_down-regulated_DEGs_between_TAAD_and_HC
Caption: exhibited in the volcano plots with top genes (Figure 2B and Supplementary Tables 2, **3**)

Genes (321): ABHD2, ABHD4, ABL1, ADCY10, AFP, AKT1, AKT2, AKT3, ANGPTL2, ANGPTL4, ANKRD13C, ANXA5, APOBEC3G, AR, ARHGEF7, ATF4, BAD, BAG1, BAK1, BAX, BCAR1, BCL2, BCL2L1, BCL2L11, BCL2L15, BDNF, BID, BIRC3, BIRC5, BMF, BMP6, BNIP3, BNIP3L, BRAF, BRCA2, BRMS1, BSG, BST2, CALR, CASP10, CASP3, CASP6, CASP8, CASP9, CAV1, CBL, CCAR2, CCDC178, CCN1, CCN2, CCN6, CCND1, CCR7, CD151, CD24, CD36, CD44, CD63, CDCP1, CDH1, CDH2, CDH3, CDK11A, CDK11B, CDKN1A, CDKN1B, CDKN2A, CDKN3, CEACAM1, CEACAM3, CEACAM5, CEACAM6, CEBPB, CEMIP, CFLAR, CHEK2, CLDN1, CLU, COL13A1, COL4A2, CPEB2, CPT1A, CRYAB, CSNK2A1, CSPG4, CTNNB1, CTNND1, CTTN, CXCL12, CXCL8, CXCR4, CYCS, DAP3, DAPK1, DAPK2, DOCK1, E2F1, EDA2R, EDIL3, EEF1A1, EEF2K, EGF, EGFR, EIF2AK3, ELANE, ELK1, EPHA2, EPHB6, ERBB2, ETV4, EZH2, FADD, FAS, FASLG, FASN, FGF2, FN1, GDF2, GLI2, GLO1, GLUD1, GRHL2, HAVCR2, HGF, HIF1A, HK2, HMCN1, HMGA1, HMOX1, HRAS, HRC, HSP90B1, HTRA1, IFI27, IGF1, IGF1R, IL17A, IL1RAP, IL6, ILK, INHBB, IQGAP1, ITGA2, ITGA3, ITGA4, ITGA5, ITGA6, ITGA8, ITGAV, ITGB1, ITGB3, ITGB4, ITPRIP, KDM3A, KDR, KL, KLF12, KRAS, LAMA3, LAMB3, LAMC2, LATS1, LGALS1, LGALS3, LMO3, LPAR1, LRP1, LTB4R2, LTF, MAP2K1, MAPK1, MAPK11, MAPK3, MAPK8, MAVS, MCL1, MDM2, MEGF11, MET, MGAT5, MMP11, MMP13, MMP2, MMP9, MNX1, MSLN, MTA1, MTDH, MTOR, MUC1, MYBBP1A, MYC, MYH9, MYO5A, NAT1, NFE2L2, NOTCH1, NOTCH3, NOX4, NQO1, NRAS, NTF3, NTRK1, NTRK2, OLFM3, PAK1, PAK2, PAK3, PAK4, PARP1, PBK, PDCD4, PDGFB, PDGFRB, PDK4, PHLDA2, PIK3CA, PIK3CB, PIK3CG, PIK3R1, PIK3R2, PIK3R3, PIN1, PLAT, PLAU, PLAUR, PLG, PLK1, PPARG, PPP1R13B, PPP2CA, PPP2R1A, PPP2R2A, PPP2R2D, PPP2R5A, PRDX4, PRKACA, PRKCA, PRKCI, PRKCQ, PRP4K, PTEN, PTGS2, PTHLH, PTK2, PTK2B, PTK6, PTPN1, PTPN11, PTRH2, PYCARD, RAC1, RAD9A, RAF1, RANBP9, RB1, RBL2, RELA, RHOA, RHOB, RHOG, RIPK1, ROCK1, RPS6KB1, S100A4, SATB1, SDCBP, SEMA7A, SERPINA1, SESN1, SESN2, SESN3, SFN, SHC1, SIK1, SIK2, SIRPA, SIRT1, SIRT3, SKP2, SLC2A1, SMAD4, SNAI2, SOD2, SP1, SPIB, SPINK1, SRC, STAT3, STK11, TCF7L2, TGFB1, THBS1, TIMP1, TLE1, TLE5, TLN1, TLR3, TNFRSF10B, TNFRSF12A, TNFRSF1A, TNFSF10, TP53, TPM1, TRAF2, TRIM31, TSG101, TUBB3, TWIST1, UBE2C, VEGFA, VPS37A, VTN, XIAP, YAP1, YWHAZ, ZBTB7A, ZEB1, ZEB2, ZNF304, ZNF32
Column: aging-15-205126-s007.xlsx-TableS7-Supplementary_Table_7_338_ARGs_according_to_previous_articles
Caption: patients, a total of 338 known ARGs were used to be intersected with DEGs (**Supplementary Table 7**)

Genes (526): A4GALT, ABCA1, ABCC3, ABL2, ACVR1B, ADAMTS3, ADARB2, ADGRE2, ADH4, ADH6, ADIRF, ADK, ADM, ADORA3, AGTRAP, AK4, AKR1C1, AKR1C3, ALDOC, ALKBH2, ALOX15B, ALOX5AP, ANGPTL2, ANGPTL4, ANPEP, APCDD1L, APLN, APOL2, AQP9, ARG2, ARHGAP22, ARMC9, ARPC5L, ARRDC3, ASS1, ATP1A1, AURKB, B4GALT1, B4GALT5, BAZ1A, BCAT1, BCL2A1, BCL3, BCL6, BCR, BEND3, BEST1, BHLHE40, BIRC3, BMAL1, BMAL2, BMP2, C11orf91, C1GALT1, C1QTNF1, C1R, C1RL, C1orf162, C2CD4A, C5AR1, CA12, CA13, CA9, CAPG, CARD6, CASP4, CCDC184, CCDC32, CCDC71L, CCDC86, CCL2, CCL20, CCL7, CCR1, CD163, CD68, CD82, CDC37L1, CDC42EP4, CDC7, CDCP1, CDK18, CDK2, CDKN1A, CEBPB, CEBPD, CEMIP2, CFAP126, CFB, CHAF1B, CHEK2, CHI3L2, CHST1, CHST3, CHSY1, CISD1, CKS2, CLEC5A, CLMP, CLSPN, CNTNAP1, COXFA4L2, COXFA4L3, CP, CSMD2, CSTF2T, CTSL, CXCL1, CXCL3, CXCL5, CXCL6, CXCL8, CYBC1, CYP19A1, DCHS2, DDIT4, DEPP1, DHRS13, DIO2, DIO3, DNAH11, DNAJB9, E2F3, EDN2, EGLN3, EIF4A1, EIF4EBP1, EIF5AL1, ELL2, ELOVL6, ENDOU, ENG, ENTPD7, EPOP, EPOR, ERFE, ERMN, ERN1, ERO1A, ERRFI1, ESM1, ESPL1, ETS2, FAM20C, FAM89A, FBXO32, FCGR3A, FEN1, FGF5, FGR, FHAD1, FKBP11, FKBP5, FLOT2, FLVCR2, FMN1, FN1, FNDC4, FOSL1, FOSL2, FOXL1, FPR1, FTH1, GADD45B, GALNT15, GAPDH, GCH1, GCKR, GDF15, GGCT, GGT5, GK, GLDN, GLIS3, GLRX, GLUL, GNAI2, GNPNAT1, GPC2, GPR162, H2AC11, H2AC17, HGF, HIF1A, HILPDA, HIPK2, HK2, HMGA1, HMGA2, HMOX1, HRH1, HRH2, HSBP1L1, HSD11B1, HSPA5, HSPA6, HSPA8, ICAM1, IER3, IER5L, IFI30, IFITM2, IFITM3, IGFBP3, IGFBP5, IKZF4, IL15RA, IL1R1, IL1R2, IL1RAP, IL33, IL33R, IL36R, IL4R, IL6, IPO4, IRAK2, ITGA2, ITGA5, ITGAX, ITGB3, ITPKC, JAK3, KBTBD8, KCNK15, KCNK3, KDM6B, KHDRBS3, KIF14, KLF17, KLHL25, KNL1, KRT14, KRT16, LAIR1, LAMB1, LAMC2, LAPTM5, LARP6, LDHA, LDLR, LHFPL2, LIF, LILRA6, LMNB1, LNX1, LOC102724594, LOXL2, LPCAT1, LPCAT3, LRP8, LURAP1, MAD2L2, MAFB, MAFF, MAP4K4, MAPK13, MARCO, MATCAP1, MATR3, MBOAT7, MCEMP1, MEDAG, METTL1, MFAP2, MICAL2, MID1IP1, MIDN, MIF, MLKL, MLLT11, MMP1, MMP10, MMP14, MMP19, MMP3, MNMIP1, MOCOS, MPV17L2, MRTO4, MSMP, MSR1, MT1A, MT1E, MT1F, MT1G, MT1M, MT1X, MT2A, MTCL1, MTFP1, MTHFD2, MUC1, MVP, MYC, MYOM3, NAMPT, NANS, NAV1, NDRG1, NDUFC2-KCTD14, NEK6, NFIL3, NFKBIA, NIBAN2, NIPAL1, NKX3-1, NLRP6, NME1, NNMT, NOCT, NOD2, NOP16, NPY2R, NRIP3, NSDHL, NUDT15, OLR1, ORM2, OSMR, P2RY2, P2RY6, PAICS, PANX1, PCSK1, PDGFA, PDGFRA, PDPN, PGF, PGK1, PHC2, PHKG1, PHLDA1, PHYHIP, PI15, PIK3R5, PIM1, PITPNM1, PKIB, PKNOX2, PLAUR, PLEKHA4, PLEKHN1, PLIN2, PLIN3, PLOD2, PLSCR1, PMFBP1, PNMA2, PNP, POLR1G, POLR2H, POLR2I, POP1, PPFIA4, PPP1R14C, PPP1R18, PPP4R4, PROCR, PRRX1, PSTPIP2, PTGS1, PTPN1, PTPN2, PTPRR, PTTG1, PTX3, PUS7, PYGL, RARA, RASGEF1B, RELB, RELT, RFC2, RFFL, RGPD2, RGS16, RGS2, RGS8, RIBC2, RIPK4, RND3, RNF24, RPF2, RPL22L1, RRM2, RRP12, RRS1, RSPH9, RTN4RL1, S100A9, SAT1, SBNO2, SDF2L1, SEC14L2, SEMA4B, SERPINA1, SERPINA3, SERPINB1, SERPINB8, SERPINE1, SH2B2, SHC1, SHISAL1, SHMT2, SIAE, SIGLEC10, SIGLEC9, SIRT4, SIX4, SLA, SLAMF8, SLC11A1, SLC16A10, SLC19A2, SLC1A3, SLC20A1, SLC22A4, SLC2A1, SLC2A3, SLC2A5, SLC38A5, SLC39A14, SLC39A8, SLC3A2, SLC43A2, SLC43A3, SLC4A8, SLC50A1, SLC6A6, SLC6A8, SLC6A9, SLC7A11, SLC7A5, SLC9A1, SMIM3, SMOX, SNAI2, SNCG, SOAT1, SOD2, SOX4, SPAG4, SPOCD1, SPOCK1, SPP1, SPRED3, SPRY4, SRGN, SRSF12, ST14, ST3GAL1, ST6GAL1, STAC2, STEAP1, STEAP3, STON1-GTF2A1L, STX1A, STX6, SUSD6, SYNGAP1, TANC2, TBC1D16, TEAD2, TEAD4, TENT5A, TET3, TFPI, TFPI2, TGFBI, TGM2, THBD, THBS2, TIFA, TIMELESS, TIMP1, TIPE3, TJP2, TLCD2, TLE2, TLE6, TLR2, TM4SF1, TMEM39B, TMEM52B, TMEM54, TNC, TNFAIP3, TNFRSF10D, TNFRSF11A, TNFRSF9, TNFSF8, TNIP2, TOP1MT, TPI1, TRAF1, TRAF3IP2, TREM1, TRIM9, TRMT9B, TSLP, TUBB3, TULP2, TUSC1, TXN, UAP1, UBAP1, UBASH3B, UCK2, UGDH, ULBP1, UPP1, USP54, VDR, VEGFA, VMP1, WBP1L, WDR12, YARS1, YBX3, ZDHHC9, ZFP36L2, ZNF395, ZNF703, ZSWIM4, ZWINT
Column: aging-15-205126-s002.xlsx-TableS2-Supplementary_Table_2_Results_of_up-regulated_DEGs_between_TAAD_and_HC
Caption: for TAAD and exhibited in the volcano plots with top genes (Figure 2B and **Supplementary Tables 2**)

Paper: PMC10637813
